Paper: PMC8006316 (part 4 of 4)
Gene lists read by software from the paper's tables and supplementary files (Rummagene). Names were converted to human gene symbols, whatever the organism studied; row order is not kept.

Column: Table_2.xlsx-mock_x_zikav_UP-NSG_ID; Table_2.xlsx-mock_x_zikav_UP-HGNC_ID
Caption: dysregulated by CHIKV and MAYV compared with OROV and ZIKV ( Figure 2B and **Table S2**)  All DEGs found in transcriptome for each virus  Click here for additional data file
Genes (112): ACO1, ACTA2, ACTG2, ADGRG1, AFF2, AGT, AIF1L, ALDH2, ALPL, ARHGAP28, ASPN, ATP1A2, BMP6, CCDC89, CLSTN2, CNN1, COL14A1, COL26A1, CPZ, DCDC2, DCLK1, DEPP1, DIO2, DKK2, DPYSL3, EEF1A1, EEF1B2, EEF2, EIF3L, EIF4B, EPHB6, EYA4, FABP3, FAT3, FHOD3, FNDC1, GFRA1, GPLD1, GXYLT2, H4C6, HLF, HSD17B6, IGFN1, KCND3, KCNJ6, KCNS3, KIF1C, LDB3, LMOD1, LUZP2, MAP3K7CL, MATN2, MFAP4, MPP7, MYH11, MYOM1, NALCN, NEGR1, NIBAN1, NT5DC2, PADI2, PAPLN, PIK3C2B, PITPNM3, PODN, PRUNE2, PSAT1, RAB3B, RAB9B, RARRES2, RASD2, RASL10B, RASL12, RASSF2, RERG, RFLNB, RGS5, RGS7, RIMS3, RPL23, RPL4, RPL5, RPL6, RPL7, RPLP0, RPS17, RPS23, RPS3A, RPS4X, RPS6, RPSA, S100A4, SCG5, SCRG1, SEMA3F, SH3PXD2A, SLC38A4, SLC9A7, SMOC2, SOWAHD, ST6GALNAC5, STOX2, SYBU, SYNPO2, SYTL2, TMEM170B, TMEM97, TNC, TNFRSF10D, TSPAN2, TXNDC16, ZNF365

Column: Table_2.xlsx-mock_x_zikav_UP-Gene_Name; Table_2.xlsx-mock_x_zikav_UP-HGNC_SYMBOL
Caption: dysregulated by CHIKV and MAYV compared with OROV and ZIKV ( Figure 2B and **Table S2**)  All DEGs found in transcriptome for each virus  Click here for additional data file
Genes (113): ACO1, ACTA2, ACTG2, ADGRG1, AFF2, AGT, AIF1L, ALDH2, ALPL, ARHGAP28, ASPN, ATP1A2, BMP6, CCDC89, CLSTN2, CNN1, COL14A1, COL26A1, CPZ, DCDC2, DCLK1, DEPP1, DIO2, DKK2, DPYSL3, EEF1A1, EEF1B2, EEF2, EIF3L, EIF4B, EPHB6, EYA4, FABP3, FAT3, FHOD3, FNDC1, GFRA1, GPLD1, GXYLT2, H4C6, HLF, HSD17B6, IGFN1, IGSF9B, KCND3, KCNJ6, KCNS3, KIF1C, LDB3, LMOD1, LUZP2, MAP3K7CL, MATN2, MFAP4, MPP7, MYH11, MYOM1, NALCN, NEGR1, NIBAN1, NT5DC2, PADI2, PAPLN, PIK3C2B, PITPNM3, PODN, PRUNE2, PSAT1, RAB3B, RAB9B, RARRES2, RASD2, RASL10B, RASL12, RASSF2, RERG, RFLNB, RGS5, RGS7, RIMS3, RPL23, RPL4, RPL5, RPL6, RPL7, RPLP0, RPS17, RPS23, RPS3A, RPS4X, RPS6, RPSA, S100A4, SCG5, SCRG1, SEMA3F, SH3PXD2A, SLC38A4, SLC9A7, SMOC2, SOWAHD, ST6GALNAC5, STOX2, SYBU, SYNPO2, SYTL2, TMEM170B, TMEM97, TNC, TNFRSF10D, TSPAN2, TXNDC16, ZNF365

Column: Table_2.xlsx-mock_x_zikav_DOWN-NSG_ID; Table_2.xlsx-mock_x_zikav_DOWN-Gene_Name; Table_2.xlsx-mock_x_zikav_DOWN-HGNC_ID; Table_2.xlsx-mock_x_zikav_DOWN-HGNC_SYMBOL
Caption: dysregulated by CHIKV and MAYV compared with OROV and ZIKV ( Figure 2B and **Table S2**)  All DEGs found in transcriptome for each virus  Click here for additional data file
Genes (334): ABCA6, ABCA9, ABCG1, ACHE, ACKR4, ACSL5, ACTN2, ADAR, ADRB2, ANGPTL1, ANGPTL4, AOC2, AP3B2, APLN, APOL1, APOLD1, ARC, BATF2, BOC, BST2, BTN3A2, C11orf87, C13orf46, C17orf67, C3, CACNA1G, CAMK1G, CASP1, CCDC17, CCDC194, CCL5, CD274, CD34, CD40, CDC14A, CDCP1, CDK18, CDT1, CDX1, CETP, CFAP96, CH25H, CHRNB2, CIMAP1B, CIMIP2A, CLEC2B, CMKLR1, CMPK2, CPM, CPXM1, CRACR2B, CRLF1, CSRNP1, CTSS, CXCL1, CXCL10, CXCL11, CXCL2, CXCL3, CXCL6, CXCL8, CYREN, DDX60, DDX60L, DGKG, DHX58, DKK1, DPYSL4, DTX3L, DTX4, DUSP2, DUSP4, DUSP6, DYNLT4, E2F7, EFNB2, EGLN3, EGR1, EGR2, EGR3, EHD3, EIF2AK2, EMCN, ENC1, EPOP, EPSTI1, EREG, ESM1, ESPL1, ETV1, ETV4, ETV5, ETV7, F3, FAM222A, FAM43A, FBXO41, FGF11, FJX1, FLVCR2, FOSL1, G0S2, GAS7, GBP1, GBP4, GBP5, GCH1, GCSAM, GMPR, GRIP2, H4C13, HAP1, HBEGF, HCAR1, HEATR9, HELZ2, HERC5, HERC6, HLA-DOB, HLA-E, HLA-F, HMGA2, HS3ST3B1, IER2, IFI16, IFI27, IFI35, IFI44, IFI44L, IFI6, IFIH1, IFIT1, IFIT2, IFIT3, IFIT5, IFITM1, IFITM3, IFNB1, IL23A, IL6, IL7R, INSYN2B, IRF5, IRF7, IRF9, ISG15, ITGB4, KBTBD8, KCNN4, KCNQ5, KIAA1755, KRTAP1-5, KYNU, LAG3, LAP3, LGALS3BP, LGALS9, LIF, LMO2, LRATD1, LRRC3, LRRN3, LSMEM1, LY6E, MAFB, MAFF, MAPK8IP2, MARCHF3, MARCHF4, MARCKSL1, MDK, MEDAG, MFSD12, MFSD2A, MIDN, MLKL, MLPH, MT2A, MX1, MX2, MYD88, NEB, NEFM, NFKBIZ, NGFR, NKX3-1, NLRC5, NMI, NNAT, NOD2, NPTX1, NR4A1, NR4A2, NT5E, OAS1, OAS2, OAS3, OASL, OVCH1, PARP10, PARP12, PARP14, PARP9, PATL2, PCDH10, PCDH19, PDK4, PGF, PHLDA1, PI16, PIK3AP1, PIK3R3, PLA2G4A, PLAUR, PLEKHA4, PLSCR1, PMAIP1, PML, PNPT1, PODXL, PPAN, PPFIA4, PPM1K, PPP4R4, PRKD2, PRR7, PSMB9, PTGS2, PTN, PTX3, RAB20, RAB26, RAET1L, RAP1GAP2, RASD1, REC8, RET, RGS2, RGS4, RHBDF2, RHEBL1, RIGI, RIN1, RMI2, RND1, RNF122, RNF213, RSAD2, RTL5, RTP4, S1PR3, SALL4, SAMD9, SAMD9L, SAMHD1, SCN3A, SECTM1, SEMA3A, SERTAD1, SH3BP1, SHFL, SLC10A1, SLC12A7, SLC15A3, SLC16A6, SLC1A3, SLC25A28, SLC2A5, SLC38A5, SLC6A15, SLC7A14, SLCO5A1, SMIM33, SMOX, SMPD3, SMTNL1, SOCS1, SOX11, SOX9, SP100, SP110, SPAG4, SPATA31G1, SPRY2, SPRY4, SRPX2, SSTR1, STAP2, STAT1, STAT2, STC1, STING1, SULT1C2, TAP1, TAP2, TBX2, TEKTIP1, TGM2, THEMIS2, TLDC2, TLR1, TLR3, TLR4, TM4SF1, TM4SF18, TMEM140, TMEM200A, TNFAIP2, TNFAIP3, TNFRSF1B, TNFSF10, TNFSF13B, TNFSF15, TNFSF9, TP63, TRANK1, TRIM14, TRIM21, TRIM22, TRIM25, TRIM69, TYMP, UBE2L6, UNC93B1, USP18, VANGL2, VCAM1, VEGFC, VXN, XAF1, ZCCHC2, ZFP36, ZFP36L2, ZNF385C

Column: Table_4.xlsx-Mock_vs_Chik_50most_DOWN-id; Table_4.xlsx-Mock_vs_Chik_50most_DOWN-hgnc_id
Caption: cell cycle (in special, nucleosome assembly and prometaphase directed steps) ( Figure 4A and **Table S4**)  50 most down-regulated genes for each virus used in Circoplot  Click here for additional data file
Genes (50): ATRIP, AURKB, BIRC5, BLM, BRCA1, BRIP1, BUB1B, CCNB2, CCNE2, CDC20, CDC45, CDCA5, CENPA, CENPE, CENPF, CENPK, CENPL, CENPM, CENPU, CENPW, CEP152, CHEK2, CLSPN, DNA2, ERCC6L, H2AX, H2BC11, H2BC6, H2BC8, H2BC9, H4C1, HJURP, KIF18A, KNL1, KNTC1, MAD2L1, MCM10, MCM8, NINL, NUF2, ORC1, ORC6, POLA2, PSMA6, RAD9B, RFC4, SPC24, SPC25, TUBGCP6, WRAP53

Column: Table_4.xlsx-Mock_vs_Chik_50most_DOWN-gene_name
Genes (48): ATRIP, AURKB, BIRC5, BLM, BRCA1, BRIP1, BUB1B, CCNB2, CCNE2, CDC20, CDC45, CDCA5, CENPA, CENPE, CENPF, CENPK, CENPL, CENPM, CENPU, CENPW, CEP152, CHEK2, CLSPN, DNA2, ERCC6L, H2AX, H2BC11, H2BC9, H4C1, HJURP, KIF18A, KNL1, KNTC1, MAD2L1, MCM10, MCM8, NINL, NUF2, ORC1, ORC6, POLA2, PSMA6, RAD9B, RFC4, SPC24, SPC25, TUBGCP6, WRAP53

Column: Table_4.xlsx-Mock_vs_MayV_50most_DOWN-id; Table_4.xlsx-Mock_vs_MayV_50most_DOWN-hgnc_id
Genes (49): ATRIP, AURKB, CAMK2B, CCNE2, CDC25C, CENPL, CHEK2, EIF4A1, ERCC6L, FCGR1A, GBP4, GBP5, GBP6, GBP7, H2AX, H2BC6, H3C1, H3C13, H3C6, HERC5, HLA-DPA1, HLA-DQA1, HLA-DQB2, IFI30, IFIT1, IFIT2, IFIT3, IFNB1, IRF1, IRF7, ISG15, KPNA7, MCM10, MX1, MX2, OAS1, OAS2, OAS3, OASL, PTPN6, RAD9B, RFC4, RIGI, RSAD2, SOCS1, TRIM10, TRIM31, USP18, VCAM1

Column: Table_4.xlsx-Mock_vs_MayV_50most_DOWN-gene_name
Genes (48): ATRIP, AURKB, CAMK2B, CCNE2, CDC25C, CENPL, CHEK2, EIF4A1, ERCC6L, FCGR1A, GBP4, GBP5, GBP6, GBP7, H2AX, H3C1, H3C13, H3C6, HERC5, HLA-DPA1, HLA-DQA1, HLA-DQB2, IFI30, IFIT1, IFIT2, IFIT3, IFNB1, IRF1, IRF7, ISG15, KPNA7, MCM10, MX1, MX2, OAS1, OAS2, OAS3, OASL, PTPN6, RAD9B, RFC4, RIGI, RSAD2, SOCS1, TRIM10, TRIM31, USP18, VCAM1

Column: Table_4.xlsx-Mock_vs_OroV_50most_DOWN-id; Table_4.xlsx-Mock_vs_OroV_50most_DOWN-gene_name; Table_4.xlsx-Mock_vs_OroV_50most_DOWN-hgnc_id
Genes (50): ALB, CACNA1E, CAPN13, CAPN8, COL17A1, COL20A1, GABRR2, GBP4, GBP5, GBP6, GBP7, GRIK4, GRIN2B, GRIP1, GRM5, HCN4, HERC5, IFIT2, IFNB1, ITGAM, KCNH5, KCNH7, KCNK9, KCNQ1, KDR, KPNA7, MX1, MX2, OAS1, OASL, PECAM1, RSAD2, SLC16A10, SLC17A8, SLC22A2, SLC22A3, SLC24A2, SLC24A5, SLC26A7, SLC30A8, SLC4A10, SLC6A12, SLC6A13, SLC8A3, SLC9A2, SLC9A4, SLCO1C1, SPOCK3, TLL1, USP18

Column: Table_4.xlsx-Mock_vs_ZikaV_ALL_DOWN-id; Table_4.xlsx-Mock_vs_ZikaV_ALL_DOWN-gene_name; Table_4.xlsx-Mock_vs_ZikaV_ALL_DOWN-hgnc_id
Genes (46): ADAR, BST2, EGR1, EIF2AK2, GBP1, GBP4, GBP5, HERC5, HLA-E, HLA-F, IFI27, IFI35, IFI6, IFIT1, IFIT2, IFIT3, IFITM1, IFITM3, IFNB1, IRF5, IRF7, IRF9, ISG15, MT2A, MX1, MX2, OAS1, OAS2, OAS3, OASL, PML, RIGI, RSAD2, SAMHD1, SOCS1, SP100, STAT1, STAT2, TRIM14, TRIM21, TRIM22, TRIM25, UBE2L6, USP18, VCAM1, XAF1

Column: Table_3.xlsx-Mock_vs_Chik_50_most_UP-id; Table_3.xlsx-Mock_vs_Chik_50_most_UP-hgnc_id
Caption: matrix, protein translation, and targeting to endoplasmic reticulum (ER) membrane ( Figure 3A and **Table S3**)  50 most up-regulated genes for each virus used in Circoplot  Click here for additional data file
Genes (50): AARS1, ALG3, CALR, CHST10, COPG1, CTSZ, DDOST, DOLK, DPM3, EFEMP1, EMILIN1, EMILIN2, EPRS1, FBLN1, FBLN2, FBLN5, FN1, FUCA1, GARS1, GLB1, INMT, KDELR1, LOX, LOXL2, LTBP1, LTBP4, MAN1A1, MAN1C1, MGAT1, MGAT3, MRPL10, PDIA3, PREB, RPN1, RPN2, SARS1, SEL1L, SEPHS2, SSR1, ST8SIA2, STT3A, TGFB3, TMED10, TMED7, TMED9, TRAM1, TRAPPC1, TUBA1A, TXNRD1, YARS1

Column: Table_3.xlsx-Mock_vs_Chik_50_most_UP-gene_name
Genes (48): AARS1, ALG3, CALR, CHST10, COPG1, CTSZ, DDOST, DOLK, DPM3, EFEMP1, EMILIN1, EMILIN2, EPRS1, FBLN1, FBLN2, FBLN5, FN1, FUCA1, GLB1, INMT, KDELR1, LOX, LOXL2, LTBP1, LTBP4, MAN1A1, MAN1C1, MGAT1, MGAT3, MRPL10, PDIA3, PREB, RPN1, RPN2, SEL1L, SEPHS2, SSR1, ST8SIA2, STT3A, TGFB3, TMED10, TMED7, TMED9, TRAM1, TRAPPC1, TUBA1A, TXNRD1, YARS1

Column: Table_3.xlsx-Mock_vs_May_50_most_UP-id; Table_3.xlsx-Mock_vs_May_50_most_UP-gene_name; Table_3.xlsx-Mock_vs_May_50_most_UP-hgnc_id
Genes (50): ALDH1A1, ALDOC, ASPN, BGN, CALU, CEMIP, CHPF, CHST1, COL14A1, COL15A1, COL1A1, COL1A2, COL3A1, COL8A1, COL8A2, CTSD, DAG1, DCN, EFEMP1, EMILIN1, FBLN1, FBLN2, FBLN5, FMOD, FN1, GLB1, GPC4, HTRA1, IGF2, ISLR, ITGA8, MAGED2, MMP2, NID1, NTN4, PCK2, PCOLCE, PGM1, PHACTR2, PRELP, PROS1, RAB27B, RARRES2, SCUBE3, SDC2, SERPING1, SERPINH1, TIMP2, TNXB, TRAPPC1

Column: Table_3.xlsx-Mock_vs_Oro_50most_UP-id
Genes (48): CCNA2, CDC45, CENPM, CENPW, EXO1, H2AC14, H2AC20, H2AC4, H2AC6, H2AC8, H2AZ1, H2BC10, H2BC11, H2BC12, H2BC13, H2BC14, H2BC15, H2BC17, H2BC21, H2BC3, H2BC4, H2BC5, H2BC6, H2BC7, H2BC8, H2BC9, H3C1, H3C10, H3C11, H3C12, H3C7, H3C8, H4C1, H4C13, H4C16, H4C2, H4C3, H4C4, H4C5, H4C6, H4C8, HAUS8, HJURP, MCM2, ORC6, PCNA, PKMYT1, SPC25

Column: Table_3.xlsx-Mock_vs_Oro_50most_UP-gene_name
Genes (45): CCNA2, CDC45, CENPM, CENPW, EXO1, H2AC14, H2AC20, H2AC4, H2AC6, H2AC8, H2AZ1, H2BC11, H2BC12, H2BC13, H2BC14, H2BC15, H2BC17, H2BC21, H2BC3, H2BC5, H2BC9, H3C1, H3C10, H3C11, H3C12, H3C2, H3C3, H3C7, H3C8, H4C1, H4C13, H4C16, H4C2, H4C3, H4C4, H4C5, H4C6, H4C8, HAUS8, HJURP, MCM2, ORC6, PCNA, PKMYT1, SPC25

Column: Table_3.xlsx-Mock_vs_Oro_50most_UP-hgnc_id
Genes (50): CCNA2, CDC45, CENPM, CENPW, EXO1, H2AC14, H2AC20, H2AC4, H2AC6, H2AC8, H2AZ1, H2BC10, H2BC11, H2BC12, H2BC13, H2BC14, H2BC15, H2BC17, H2BC21, H2BC3, H2BC4, H2BC5, H2BC6, H2BC7, H2BC8, H2BC9, H3C1, H3C10, H3C11, H3C12, H3C2, H3C3, H3C7, H3C8, H4C1, H4C13, H4C16, H4C2, H4C3, H4C4, H4C5, H4C6, H4C8, HAUS8, HJURP, MCM2, ORC6, PCNA, PKMYT1, SPC25

Column: Table_3.xlsx-Mock_vs_Zika_ALL_UP-id; Table_3.xlsx-Mock_vs_Zika_ALL_UP-gene_name; Table_3.xlsx-Mock_vs_Zika_ALL_UP-hgnc_id
Genes (17): EEF1A1, EEF1B2, EEF2, EIF3L, EIF4B, RPL23, RPL4, RPL5, RPL6, RPL7, RPLP0, RPS17, RPS23, RPS3A, RPS4X, RPS6, RPSA

Column: Table_5.xlsx-Planilha1-Gene_name
Caption: co-modulated by CHIKV, OROV, MAYV, and ZIKA ( Figures 5A, B , respectively and **Table S5**)  Common DEG among CHIKV, MAYV, OROV, and ZIKV  Click here for additional data file
Genes (151): ABCA9, ACHE, ACKR4, ACTA2, ACTN2, ANGPTL1, ANGPTL4, AOC2, ARHGAP28, BATF2, C13orf46, C17orf67, C3, CCDC17, CCL5, CD274, CDC14A, CDT1, CH25H, CHRNB2, CMPK2, CPM, CPXM1, CPZ, CSRNP1, CTSS, CXCL1, CXCL10, CXCL11, CXCL2, CXCL3, CXCL8, DDX60, DDX60L, DEPP1, DHX58, DUSP4, DYNLT4, EGR2, EGR3, EPSTI1, EREG, F3, FAM222A, FOSL1, GBP1, GBP4, GBP5, GCH1, GCSAM, GRIP2, HAP1, HBEGF, HEATR9, HELZ2, HERC5, HERC6, HLA-DOB, HMGA2, IFI35, IFI44, IFI44L, IFIH1, IFIT1, IFIT2, IFIT3, IFIT5, IFNB1, IL23A, IL6, IL7R, IRF7, ISG15, ITGB4, KBTBD8, KCNQ5, KYNU, LGALS9, LIF, LMOD1, LRRN3, LSMEM1, MAFB, MAFF, MAP3K7CL, MARCKSL1, MLPH, MX1, MX2, NEB, NFKBIZ, NIBAN1, NKX3-1, NLRC5, NOD2, NPTX1, NR4A2, OAS1, OAS2, OAS3, OASL, PARP14, PATL2, PIK3AP1, PIK3R3, PLA2G4A, PLEKHA4, PLSCR1, PMAIP1, PNPT1, PPM1K, PPP4R4, PSAT1, PTGS2, RAP1GAP2, REC8, RIGI, RND1, RNF213, RSAD2, RTP4, S100A4, SCN3A, SEMA3A, SHFL, SLC10A1, SLC16A6, SLC1A3, SLC7A14, SLCO5A1, SMPD3, SMTNL1, SOCS1, SOX9, SP110, SPATA31G1, SPRY2, SPRY4, STAT2, TNFAIP2, TNFAIP3, TNFSF10, TNFSF13B, TP63, TRANK1, TRIM25, TRIM69, USP18, VANGL2, VCAM1, XAF1
